Paper: PMC3823464
Source: Rummagene, which extracts columns of genes from supplementary tables. Genes are given as human symbols even where the study used another organism, and not in the table's order.

Column: jcmm0014-0659.nxml--Gene_symbol
Caption: the onset of apoptosis in Jurkat cells, most of them unchanged in A549 cells (**Table 2**)  Effect of Minerval on gene expression in Jurkat and A549 cellsCASP6DATF1MADDPDCD5PRG1STK4TIAL1TNFSF8TP53I3DUSP5BCL2L11BIDEPHA2HDAC5LIFMYADMPPP1R15ARAI3RIS1S100A2ABL1CCND1CDC25A y BCDK10CDK6CLK-2CRSP7E2F2FOLR1MAP3K11RBL1CDCA8MAP3K1RBBP6CCNA2CCNG1ECT2EIF5A y BGSPT1
Genes (34): ABL1, BCL2L11, BID, CASP6, CCNA2, CCND1, CCNG1, CDCA8, CDK10, CDK6, DIDO1, DUSP5, E2F2, ECT2, EPHA2, FOLR1, GPRC5A, GSPT1, HDAC5, LIF, MADD, MAP3K1, MAP3K11, MED26, MYADM, PDCD5, PPP1R15A, RBBP6, RBL1, S100A2, STK4, TIAL1, TNFSF8, TP53I3
